Paper: PMC13718403
Source: Rummagene, which extracts columns of genes from supplementary tables. Genes are given as human symbols even where the study used another organism, and not in the table's order.

Column: v1.xml-Table_4-Gene_name
Genes (15): A1BG ALB APOA1 CD8A GIGYF1 GOLGB1 HDAC11 MTHFD1L PSAT1 RPTOR RRAGC SASH1 SHMT1 TLR2 ZSWIM9

Column: v1.xml-Table_5-Gene_name
Genes (5): ABCC11 AHSG B4GALNT4 DHODH PRPF40A
